Paper: PMC9069403
Gene lists read by software from the paper's tables and supplementary files (Rummagene). Names were converted to human gene symbols, whatever the organism studied; row order is not kept.

Column: main.nxml--Target
Caption: for esophageal cancer and crizotinib is being tested in clinical trials (Fig. 4 and **Table 1**)  Ongoing clinical trials of molecularly targeted drugs in esophageal cancerc-METATRWEE1PARPDNMTPD-1PD-L1EGFRFGFRPI3KαWntHER2VEGFR
Genes (7): ERBB2 EGFR CD274 KDR ATR DNMT1 WEE1
